Gene lists read by software from the paper's tables and supplementary files (Rummagene). Names were converted to human gene symbols, whatever the organism studied; row order is not kept.

Genes (6): CAV1, CD44, GAPDH, NOX4, TLR4, TP53
Column: Table_1.docx-0-Gene
Caption: (None ROX) (Servicebio, China). The primer sequences used in this study were shown in **Supplementary Table 1**  Click here for additional data file

Paper: PMC9729554
